Paper: PMC6441380
Source: Rummagene, which extracts columns of genes from supplementary tables. Genes are given as human symbols even where the study used another organism, and not in the table's order.

Column: v1.xml-Table_2-PIAMA
Genes (27): C22orf31, PCSK6, NCF2, SUCNR1, NUP98, GJA4, METTL1, PLEC, EFNA5, SLC9A3, GRK5, CAPN14, SPP2, CES4A, FBXL7, PDE6A, ADCK1, NTRK1, ZPLD1, CDHR3, TSHR, BANF2, MAP3K14, LRRFIP1, ANKRD31, CDH26, PRKD1
